Source: Rummagene, which extracts columns of genes from supplementary tables. Genes are given as human symbols even where the study used another organism, and not in the table's order.

Genes (10): ALB ANXA5 AR CASP3 EGFR ESR1 MAPK1 MAPK14 MAPK8 PGR
Column: ol-25-05-13781.nxml--Gene
Caption: of triple negative breast cancer and the target protein docking data are shown in **Table III**  Ginger core component and the core target molecular docking resultsALBESR1EGFRCASP3ANXA5MAPK1

Genes (6): ALB ANXA5 CASP3 EGFR ESR1 MAPK1
Column: ol-25-05-13781.nxml--Target_protein
Caption: of triple negative breast cancer and the target protein docking data are shown in **Table III**  Ginger core component and the core target molecular docking resultsALBESR1EGFRCASP3ANXA5MAPK1

Paper: PMC10126628
